Paper: PMC7968419
Gene lists read by software from the paper's tables and supplementary files (Rummagene). Names were converted to human gene symbols, whatever the organism studied; row order is not kept.

Column: fimmu-12-606620.nxml--Nearby_genes
Caption: antibodies, and thyroid function parameters (including TSH or fT4 levels), have been undertaken ( **Table 2**)  GWAS and replication studies for AITD and thyroid dysfunction traits susceptibilityPhenotypePTPN22MAGI3VAV3CAPZBFSHRTRIB2TPOCTLA4IGFBP5DUBRKALRNLPPGPR103NR3C2TRIM61TRIM60PDE8BRP11-138J23.1HLA class IHLA-DPB2HLA-DRB1HLA-DQB1IP6K3BACH2DLL1PDE10AANKRD7LSM8XKR4GLIS3GNA14FOXE1GRIN3AWHRNFAM76BSH2B3ATXN2MBIPCEP128RASGRP1IRF8CA10SDK2YES1INSR
Genes (30): ANKRD7, BACH2, CA10, CEP128, DLL1, FAM76B, FSHR, GLIS3, GNA14, GRIN3A, IGFBP5, INSR, IP6K3, IRF8, KALRN, LPP, MAGI3, MBIP, NR3C2, PDE10A, QRFPR, RASGRP1, SDK2, SH2B3, TRIB2, TRIM61, VAV3, WHRN, XKR4, YES1
